Source: Rummagene, which extracts columns of genes from supplementary tables. Genes are given as human symbols even where the study used another organism, and not in the table's order.

Genes (41): ADH1B, ADM, AKR1B10, AKR1C1, AKR1C2, AKR1C3, ALDH3B1, APOL3, COL21A1, CPA4, CSF1, DDX60, DUSP6, GMPR, IFIT2, IFIT3, ISYNA1, MOV10, NABP1, OSR2, PARP10, PARP14, PHLDA1, PLEKHA6, PLEKHG4, PSMB9, PTX3, RAB27B, S1PR3, SEMA3D, SLC2A12, SLC40A1, SMAD3, STEAP4, SYNE3, TMEM140, TNS2, TOP2A, UBE2L6, WNT2B, ZFP36
Column: 41598_2022_Article_13573.nxml--Gene_ID
Caption: To determine changes in gene expression, primary TM cells were treated with 5 ng TGF-β**2**  Top 50 down-regulated genesADH1BSTEAP4OSR2APOL3AKR1B10SLC2A12IFIT2AKR1C1TMEM140PSMB9COL21A1SLC40A1IFIT3AKR1C3LINC00341AKR1C2PLEKHG4PLEKHA6WNT2BPTX3DDX60TOP2ASEMA3DCSF1RAB27BPARP10DUSP6GMPRSMAD3PHLDA1ISYNA1S1PR3ADMPARP14UBE2L6ZFP36NABP1TENC1ALDH3B1CPA4MOV10

Paper: PMC9187693
